Source: Rummagene, which extracts columns of genes from supplementary tables. Genes are given as human symbols even where the study used another organism, and not in the table's order.

Genes (424): ABCE1, ABHD5, ABLIM1, ACOT11, ACSM3, ACTR3, ADAMTS1, ADAMTS2, ADPGK, AIMP2, ALDH3A2, ALG10, ANKRD13A, ANO10, ANXA1, APOF, ARL3, ARL4C, ARRDC4, ATAD1, ATP5F1B, ATP6AP2, ATP6V1A, ATRX, AURKB, B3GALNT1, BAG3, BAIAP2L1, BCCIP, BHLHE41, BIRC3, BTG3, C1orf198, C2, C3, C3orf38, CALCOCO2, CAMP, CARF, CASP3, CASP4, CASP8, CCDC116, CCDC82, CCL16, CCL2, CCL20, CCL5, CCN2, CCNA2, CCT2, CD244, CD63, CD83, CD8B, CD96, CDADC1, CDC20, CDK5RAP2, CDKN2B, CEBPD, CEMIP2, CFB, CFL2, CITED2, CLK2, CLPTM1L, CNP, CPOX, CSF2, CSRP2, CSTF2, CTH, CTNNB1, CUL2, CXCL1, CXCL16, CXCL2, CXCL3, CXCL5, CXCL8, CYB5R1, CYB5R4, CYP11A1, CYP2E1, CYP3A5, DAXX, DBNL, DCAF11, DDIAS, DDX42, DENND5A, DKC1, DNAJC13, DNAJC17, DNAJC24, DOCK8, DPF2, DPM1, DROSHA, DTX3L, DUSP1, EED, EFNA1, EGLN3, EI24, EIF4E, EIF4E3, EIF4EBP1, EIF4G2, ELP1, EMC3, EMID1, ENDOD1, ENTPD1, EPCAM, EPHA2, EPSTI1, ETFA, ETS2, FAM114A1, FAM120A, FAM3C, FAS, FBXW8, FGF2, FLVCR1, FOS, FRK, FUS, FZR1, GABARAPL1, GATD1, GBP1, GBP4, GBP5, GCH1, GDAP2, GDE1, GFER, GFM2, GHITM, GLRX2, GLYR1, GOLGA2, GSPT1, GTF3C4, HCK, HDAC1, HERC5, HK2, HMGB1, HMGCS1, HMGCS2, HMGN2, HNRNPL, HSPA1A, ICAM1, ICAM3, ID3, IDH3A, IDO1, IER3, IFI27L1, IFI44, IFIH1, IFIT3, IFNB1, IGFBP3, IKBIP, IL18, IL1B, IL1RAP, IL2, IL23A, IL6, IRF2, IRF7, IRF9, ISG15, ISOC2, JAK2, JUN, KAT6B, KGD4, KIAA2013, KMT5A, LAP3, LAPTM4A, LBP, LEPROT, LIPT1, LRRC42, LRRC8D, LTF, LXN, MACO1, MAML2, MAP1A, MAPK1IP1L, MARCHF3, MARCHF7, MARCKSL1, MAT2A, MCM4, MCM6, MED7, MEMO1, METTL18, MFSD1, MGAT2, MMP9, MOCOS, MOV10, MSRB1, MT3, MTARC2, MTCH2, MTPN, MTRF1L, MX1, MYB, MYCBP2, MYL6B, NAMPT, NCOA4, NCOA7, NDUFA8, NELFE, NFE2, NFKB2, NFKBIA, NFKBIB, NIN, NOL8, NOP16, NOS2, NPEPPS, NSMCE4A, NUB1, NUP93, NUPR1, NXPE3, OAS1, OGFOD1, OSCAR, P2RX4, PARP12, PARP14, PARP8, PARP9, PCBP2, PCNA, PDHB, PDS5A, PFDN4, PGK1, PHB2, PHC3, PICALM, PIK3R1, PIM3, PJA2, PLA2G12A, PLA2G15, PLAC8, PLAT, PLAU, PLAUR, PLK2, PLSCR1, PMEPA1, PNPT1, PNRC2, POLR1F, POR, PPIF, PPOX, PPP2R1A, PPP5C, PRNP, PSMB8, PSMB9, PSMD2, PSMF1, PTRH2, QKI, R3HDM1, RAB13, RABGEF1, RABL3, RAE1, RANBP2, RASA2, RASSF1, RB1, RBBP6, RBCK1, RBM43, RBPMS, RCHY1, RESF1, RIOK3, RIPK2, RMDN1, RNF114, RNF19B, ROBO1, RPL11, RPL27A, RRAGA, RSAD2, RSF1, RSRC2, RSRP1, RYK, S100A8, S100A9, SAMD9, SAMHD1, SAP18, SART3, SAT1, SCCPDH, SDC4, SDCBP, SELL, SENP2, SERINC1, SERINC4, SERPINB1, SESN3, SF3A2, SFPQ, SGK1, SGMS2, SHQ1, SLC22A15, SLC25A28, SLC68A1, SLCO4A1, SMAD2, SNAPIN, SNRNP27, SNX13, SNX22, SOD2, SP110, SPECC1, SPEF1, SPTLC2, SQSTM1, SRSF3, STAT1, STAT2, STEEP1, STX12, SYNE1, TADA3, TANK, TAP1, TBC1D23, TBC1D9B, TCEAL4, TCF19, TENT2, TESK1, TGDS, TGFB2, TGIF1, THOC1, TLR4, TMEM125, TMEM183A, TMEM33, TMEM97, TMPRSS2, TNFAIP2, TNFSF10, TNFSF13B, TNPO3, TOE1, TOP1, TOR3A, TP53, TRADD, TRIB1, TRIM21, TRIM22, TRIM5, TRIP12, TSHZ2, TSPYL1, TTC4, TUBB2A, U2AF1, UBA7, UBAC2, UCHL1, UHRF2, UMPS, USP53, USP9Y, UTP18, UTP6, VAPA, VAPB, VCPIP1, VEGFB, VTI1B, WDFY4, WDR12, WDSUB1, WSB1, XRN2, YIF1B, ZC3H7A, ZFR, ZNF547, ZNF75D, ZNF93, ZNFX1, ZNHIT3, ZUP1
Column: 1297-9716-44-40-S4.xls-Feuil1-gene_symbol
Caption: revealed differential expression of hundreds of genes by comparison with unstimulated cells (Additional file **4**)  Additional file 4List of differentially expressed genes. Bovine MEC were stimulated with crude LPS or SaS for 3 h or 6 h, and the reaction of the cells was investigated through gene expression profiling by microarray analysis. Differential expression relative to unstimulated cells (Fold changes) are shown after a 3 h-exposure to LPS (LPS3h_vsREF), 6 h-exposure to LPS (LPS6h_vsREF), 3 h-exposure to SaS (SA3h_vsREF), and 6 h-exposure to SaS (SA6h_vsREF)  Click here for file

Genes (28): C2, CAMP, CASP4, CASP8, CD74, CD83, CFB, EIF4E, FAS, ICAM1, IER3, IGFBP3, IRF2, IRF7, LTF, MMP9, NOS2, PARP14, PLAT, PLAUR, S100A8, S100A9, SGK1, SOD2, STAT1, STAT2, TLR4, TRIM21
Column: 1297-9716-44-40.pdf-14-IFI27L1

Genes (43): BIRC3, C3, CCL2, CCL20, CCNA2, CD83, CD96, CDC20, CDKN2B, CEBPD, CFB, CSTF2, CXCL1, CXCL2, CXCL3, CXCL5, CXCL8, DKC1, DUSP1, ELP1, ETS2, FOS, FUS, IER3, IL6, JUN, LBP, MED7, MMP9, NELFE, NFKB2, NFKBIA, NOS2, PLAUR, RABL3, RASSF1, SFPQ, SGK1, SQSTM1, SRSF3, TLR4, U2AF1, VEGFB
Column: 1297-9716-44-40.nxml--Gene_symbol
Caption: expressed genes were distributed in categories related to different biological processes (Tables 4 and **5**)  Genes most significantly differentially expressed by bMEC stimulated by SaS for 3 and 6 h compared to unstimulated cells, ordered by functional classes3 hTranscription and activation pathwaysFOSNFKBIADUSP1ETS2CEBPDSQSTM1BIRC3IKBKAPJUNNFKB2FUSSFRS3SFPQRABL3U2AF1CSTF2RDBPDKC1CRSP9Cytokines and chemokinesCXCL8CCL20CXCL1CXCL3CCL2CXCL5CXCL2IL6VEGFBImmune defense responsePLAURLBPNOS2ACD83CFBTLR4ILRAPCD96C3MMP9Stress responseSGK1Cell growth and cycle, apoptosisIER3RASSF1CDKN2BCDC20CCNA2

Paper: PMC3686618
